Gene lists read by software from the paper's tables and supplementary files (Rummagene). Names were converted to human gene symbols, whatever the organism studied; row order is not kept.

Genes (7): EXOSC9, EXOSC8, EXOSC2, MRPL28, EXOSC1, EXOSC6, EXOSC10
Column: pone.0134450.s001.csv--bucket
Caption: 'Data_Competition_Aedes.csv'.Database collected during the experimental period and used to perform all statistical analysis.(CSV)  Click here for additional data file

Paper: PMC4526638
